Paper: PMC12141242
Gene lists read by software from the paper's tables and supplementary files (Rummagene). Names were converted to human gene symbols, whatever the organism studied; row order is not kept.

Column: Supplementaryfile1.docx-0-Clinical_Pregnancy
Genes (21): AKTIP ANGPTL6 CCDC32 CES2 COX6B2 DNAI7 FERMT3 GSN LRRC4C PAFAH1B2 PAPSS2 PDP2 RTL4 SIPA1L3 SLC16A7 SLU7 SNAP91 TARM1 TOP2B USP9X ZNF532

Column: Supplementaryfile1.docx-0-Clinical_Pregnancy_1
Genes (32): AP3M1 ARHGAP4 C14orf180 CD59 CDK6 COX17 DCAKD DYDC1 ELL GOLGA6L2 GOLGA8S GPRIN2 HLA-DRB5 HNRNPH3 IQCM KRTAP5-5 LIPT1 LOC101059915 MAGEC1 MED20 MUC19 MUC4 NBPF19 NFYC PIAS2 PNMA6E PNPLA4 SLU7 SPRY4 STAU2 TFDP3 UBE2A

Column: Supplementaryfile1.docx-0-Clinical_Pregnancy_2
Genes (19): CPVL GOLGA6L2 GOLGA6L6 GRM1 HLA-DRB5 LAMC1 MUC19 PKIG PRB1 RAD9A RBM23 REPS2 SERPINA2 SHANK3 SKOR2 SLFN11 TAF6 USP11 ZNF630

Column: Supplementaryfile1.docx-0-Clinical_Pregnancy_3
Genes (18): ACTRT1 CDKAL1 DGKK DOHH FADS6 GCNA GOLGA8G GRIPAP1 HMBS KHDRBS3 MAGEC1 PCDH11Y SPAG6 TRIM64 TSNARE1 UPK3B ZNF302 ZNF799

Column: Supplementaryfile1.docx-0-Clinical_Pregnancy_4
Genes (20): ADGRG2 ADRA1A ASXL1 C1QTNF7 CCDC106 CTAGE4 FGF1 GOLGA8K HDX HLA-DQB1 LAS1L LSM14A MUC12 NPIPB11 P4HA1 PPHLN1 RIMBP3B TBL3 USP7 ZNF333

Column: Supplementaryfile1.docx-0-Clinical_Pregnancy_5
Genes (11): APEX2 CCR9 CD8B CYP2D7 KRTAP5-5 NPIPA5 NPIPB11 PLXNA3 SERPINA2 SUPT20HL1 VBP1

Column: Supplementaryfile1.docx-0-Implantation_Failure
Genes (29): ASCC2 CYP2D7 DAG1 ESF1 GABRB2 GDPD2 GNG5 GPR35 GPRIN2 GSN IKBKB KIF27 LRP1 MCM3 MRLN MUC4 NPIPA5 NPIPB3 PAK4 PER2 SATB1 SCAPER SERPINA2 SMAD1 TOP2B TRPS1 VRK2 ZC4H2 ZNF707

Column: Supplementaryfile1.docx-0-Implantation_Failure_1
Genes (31): APBB2 ARF1 ARID4A ARIH2 C19orf12 CCDC57 CEACAM5 CFAP47 CMTR2 COMMD5 DNAI7 DUSP19 GGTLC3 JAKMIP3 KIF4A MAGEC1 MLLT6 NBPF15 PPP4R3C SCAPER SERPINA2 SLC16A12 SLC25A43 SOX6 SPATA31C1 TNRC6C VGLL4 ZNF180 ZNF521 ZNF789 ZXDA

Column: Supplementaryfile1.docx-0-Implantation_Failure_2
Genes (15): CEACAM5 FGF1 GGA3 GGTLC3 MAGEC1 MYLK PDE10A PDZD11 POTED SERPINA2 SLC16A12 SPATA31C1 TBL3 TFDP3 UGT2A1

Column: Supplementaryfile1.docx-0-Pregnancy_Loss
Genes (42): AMMECR1 ANXA6 CCDC182 CCL28 CCR6 CDA CNTFR CNTNAP4 CYP2D7 DISC1 EIF1AY FRS2 GALNT13 IFNAR2 IGSF1 KIF27 KLHDC7B KRTAP5-5 LACC1 LGALS3BP LIPT1 LZTS1 MAGEC1 MAPT MED20 NBPF15 NLGN4Y OPRL1 PTGR1 SCYL2 SOCS1 STATH SUPT20HL1 TBC1D5 TGFBR2 TMCO5A TMLHE TRNT1 UBE3A UNC45B VPS13B ZNF107

Column: Supplementaryfile1.docx-0-Pregnancy_Loss_1
Genes (25): ACR AMMECR1 ATP6V0A1 ATRN BIVM CMKLR2 CNR2 DDX3Y GOLGA6L4 INSYN2A KLHDC7B P2RY2 P4HA1 PPIL3 QTMAN SAMD7 SERPINA2 SUPT20HL1 TCFL5 TRIM64 UBR2 USP38 ZBTB8A ZMYM3 ZNF18
